Source: Rummagene, which extracts columns of genes from supplementary tables. Genes are given as human symbols even where the study used another organism, and not in the table's order.

Genes (9): CCR7 CD2 CD33 CD4 CD8A CLEC12A HAVCR2 IL3RA PTPRC
Column: 41375_2023_1905_MOESM1_ESM.docx-2-Antibody
Caption: Supplementary material

Paper: PMC10244166
